Paper: PMC12058160
Source: Rummagene, which extracts columns of genes from supplementary tables. Genes are given as human symbols even where the study used another organism, and not in the table's order.

Column: pcbi.1012999.s002.pdf-0-BIRC5
Genes (23): ACVRL1, BARD1, BRCA1, CD34, DSP, EDNRB, EIF4EBP1, EMP1, EPCAM, FANCA, FGF2, FGR, GAPDH, HPGD, ITGAL, LMO2, PREX2, PRKCH, RNASEH2A, RRM2, SLC2A1, SLC2A3, VWF

Column: pcbi.1012999.s002.pdf-0-MET
Genes (20): BIRC7, CCND1, CD55, CSF2, DPYSL3, ERBB3, ETV1, FAS, GDF15, HSD11B2, IL1RN, MT1H, NT5E, PDE5A, PLAUR, PPP1R1B, SLC1A5, SPP1, THRSP, TUBB3
